Gene lists read by software from the paper's tables and supplementary files (Rummagene). Names were converted to human gene symbols, whatever the organism studied; row order is not kept.

Genes (9): ENO2, FABP3, MMP10, MMP2, MMP9, TIMP1, TIMP3, TIMP4, TREM2
Column: ijms-26-05044.nxml-Table_1-Analytes

Paper: PMC12155158
